Paper: PMC11685486
Gene lists read by software from the paper's tables and supplementary files (Rummagene). Names were converted to human gene symbols, whatever the organism studied; row order is not kept.

Column: 41598_2024_Article_83681.nxml-Table_2-Items
Genes (5): AKR1C1, HLA-DRB1, KRT31, LY86, PLOD1
